Gene lists read by software from the paper's tables and supplementary files (Rummagene). Names were converted to human gene symbols, whatever the organism studied; row order is not kept.

Genes (365): DDIT3, MYD88, GABRG3, ROS1, MAPK14, EIF2AK3, TIMP1, RELA, LRP6, LRP2, GSK3A, ST8SIA1, GABBR1, IL34, IL4, GRIN3B, GSK3B, GABRB1, GABRP, HIF1A, IRAK2, YY1, NOS1, SALL1, CAST, XBP1, KLF10, CRP, S100A9, PLG, CCR2, DHCR24, GNRH1, ATXN1, FASLG, AKT1, CSNK1A1, IFNA13, SYK, CSF1R, DAB1, EGF, F2, REL, GRIN3A, CTSB, IL1A, APP, ABCA2, ECE1, NFE2L2, TLR4, ZAP70, ACHE, MAPK8IP2, GABRA4, NFKB2, RYR3, UCHL1, IRF3, MME, NAE1, SNCA, TGFB1, FURIN, ADAM10, CTNNBIP1, DYRK1A, PRNP, TAB1, GABRG2, LDLR, GRIA2, CREB1, CXCL1, INS, TRAF1, CYSLTR1, AKAP13, SIRT1, IRF7, RB1, CSF1, TRIM2, IFNA1, GPR3, IL18, AGRN, IL6, TGFBR1, PSEN1, VIP, BTRC, GABRA2, ITGB3, GRIN2B, NR1H3, AGER, MAP3K1, MAPT, PLAUR, S100B, GRIN1, NFKB1, MAP2, PLAT, HDAC1, NEFH, IL10, STAT3, PICALM, NEFL, RTN4R, COL1A1, DNMT1, GABRQ, DNM2, PRKCD, CXCL2, DOK3, SH3GLB2, GRIA3, CASR, APBB1, TBK1, SCARB1, MAPK8, CLSTN1, PELI3, GNLY, GDNF, CHI3L1, THBS1, BCL2, TLR2, ALB, BAX, FBXL2, NGF, CALHM1, KAT5, MAP3K7, ITGA5, BIRC2, CYBB, CXCL8, HSPB8, CYCS, PARK7, PKN1, IL16, TREM2, BTBD3, ATF6, HSPB2, BCL2L11, ECE2, CDC37, FBXO2, APLP2, SORL1, YME1L1, CCND1, TREML2, RANBP9, MALT1, IL21, IGF1, CNR1, CDH2, RAB10, SERPINI1, KLC1, CDKN1B, TNF, GABRA3, GRIA4, SYP, GABRD, CCR7, GABRA6, CX3CR1, APBA2, TRAF3IP2, TGFB3, TTR, HSPB6, DLG4, TRAF3, GABRA1, NOS2, SYVN1, HSPB3, SP1, PAFAH2, GABRA5, APBA3, MAP3K14, MAVS, CSF2, GRIN2D, IKBKE, JUN, MMP9, HINFP, PRKD3, CYP27B1, BDNF, GABRE, TSPAN12, CDK4, GRK2, IDE, APH1A, CAMK2B, NAV3, CAPN1, MARCKS, STK11, IKBKG, NGFR, NEDD8, TRAF5, PRKD1, GRIN2C, EIF2AK2, SCARF1, HTR4, GABRG1, TGFB2, SDC1, PRKD2, GNAI1, GRIA1, CRHR1, CAPN2, ARRB2, HMOX1, IL17RA, PPARA, GRIN2A, RNF216, ABL1, RORC, PAWR, PPP2CA, CLU, GSAP, NLRP3, FADD, CD14, CASP8, CST3, IL23A, BACE1, RTN4, IFNB1, CD47, GRB2, SOD1, TICAM1, BMP2, TYROBP, MAPK1, LAMC1, HSPA1A, IFNG, DKK1, C5, GCG, SPTBN4, CASP7, DKK4, CTSD, IL1B, IRAK1, GRK5, CFH, FTL, UBE2I, BCL2L1, IL13, ARC, FOXO3, CX3CL1, PPP3CA, TRAF6, TP73, GATA3, CASP1, ADAM17, EGR1, PTGS2, MDM2, GABRB2, BLMH, NOS3, DNM1, SCARA5, EDN1, LRP1B, NFATC1, TAB2, PLAU, HTT, CDK5, EIF2S1, APOE, APPBP2, TP53, CD33, OSM, ITGB1, BBC3, FOS, CNR2, BACE2, CR1, PDCD1, APBA1, RELN, PPARG, RALBP1, PSEN2, SIRPB1, ABCA1, CCL20, SIGLEC11, CASP3, PSENEN, SORCS1, CPQ, GGA3, A2M, RELB, ACE, LEP, BAG1, PIN1, CRH, OGG1, LAT, COX5B, CTNNB1, SRC, CCL2, WNT3A, QPCT, CD274, ISYNA1, SRSF10, TSC2, GABRB3, TPPP, EP300, CCL5, H3-3A, NOTCH1, TGFBI, HDAC2, ITGB2, WWC1, TRAF2, LRRTM3, IL12B
Column: pcbi.1009894.s002.xlsx-S2_Table-gene
Caption: S1 Table. A complete list of molecules within each module can be found in **S2 Table**  Module assignment.For every gene the corresponding module number from the Markov clustering is given. Module 0 refers to all standalone genes.(XLSX)  Click here for additional data file

Paper: PMC9956604
